Paper: PMC13612058
Gene lists read by software from the paper's tables and supplementary files (Rummagene). Names were converted to human gene symbols, whatever the organism studied; row order is not kept.

Column: v1.xml-Table_3-Gene
Genes (18): TUBA4A PDIA2 TMT1A EFEMP1 LXN NPNT GALNT14 WNT11 SHC2 PLAC1 FGFR2 DPYSL4 SLC2A6 CYP1A1 LINGO1 SEMA3D SCARA3 TCIM
